Paper: PMC3299551
Gene lists read by software from the paper's tables and supplementary files (Rummagene). Names were converted to human gene symbols, whatever the organism studied; row order is not kept.

Column: v1.xml-Table_1-Positional_candidate_genes_of_interest_some_additionally_highlighted_by_1kG_cSNP_s_in_LD_GRAIL_bold_eQTL_LOD_score
Genes (34): ATG16L1, BACH2, CCR6, CDKAL1, DENND1B, DNMT3A, EMSY, GCKR, ICOSLG, IL12B, IL2RA, IRGM, JAK2, LACC1, MTMR3, NDFIP1, NKX2-3, NOD2, PLCL1, PRDM1, PTGER4, PTPN2, SLC22A23, SMAD3, TAB1, TAGAP, THADA, TMEM174, UBE2D1, VAMP3, YDJC, ZFP36L1, ZMIZ1, ZNF365
